Paper: PMC11393421
Gene lists read by software from the paper's tables and supplementary files (Rummagene). Names were converted to human gene symbols, whatever the organism studied; row order is not kept.

Column: 41467_2024_Article_51713.nxml-Table_1-Unnamed_0; 41467_2024_51713_MOESM5_ESM.xlsx-Data_2-Unnamed_6
Genes (20): HLA-A, ARID1A, ERBB2, KRAS, ELF1, TP53, EP300, NFE2L2, FBXW7, STK11, PIK3CA, CASP8, HLA-B, MAPK1, TGFBR2, MED1, HRAS, PIK3R1, ERBB3, PTEN

Column: 41467_2024_51713_MOESM7_ESM.xlsx-Figure_2-Unnamed_1; 41467_2024_51713_MOESM7_ESM.xlsx-Figure_2-Unnamed_2
Genes (14): ERBB3, PTEN, HRAS, ARID1A, ERBB2, MAPK1, EP300, FBXW7, PIK3R1, PIK3CA, STK11, KRAS, NFE2L2, TP53
